Paper: PMC9283644
Source: Rummagene, which extracts columns of genes from supplementary tables. Genes are given as human symbols even where the study used another organism, and not in the table's order.

Column: fneur-13-924080.nxml--Unnamed_0
Caption: 2-ΔΔCt method as described previously (16). The primer sequence for qPCR is presented in **Table 1**  Primer sequence for real-time PCRAQP4β-actinDAG1DMDDTNASNTA1
Genes (5): AQP4, DAG1, DMD, DTNA, SNTA1
